Source: Rummagene, which extracts columns of genes from supplementary tables. Genes are given as human symbols even where the study used another organism, and not in the table's order.

Genes (31): AK2, AK3, ATP5F1A, ATP5F1B, COX5A, CS, CYCS, DHTKD1, GFM1, GRPEL1, IDH3A, IDH3B, IDH3G, MRPL11, MRPL24, MRPS7, MT-CO1, MT-CO2, MT-CO3, MT-CYB, MT-ND1, OGDHL, SDHB, SDHD, SUCLG1, TIMM10, TIMM13, TIMM22, TIMM8A, TIMM8B, TIMM9
Column: 12859_2015_755_MOESM3_ESM.xlsx-Human-Unnamed_4

Paper: PMC4595048
